Source: Rummagene, which extracts columns of genes from supplementary tables. Genes are given as human symbols even where the study used another organism, and not in the table's order.

Genes (9): FAP GPRIN3 MAGEA4 PTPN7 SERPINE2 SLITRK2 SOCS3 TIMP3 TRIM63
Column: 13148_2015_Article_87.nxml--Unnamed_1
Caption: primers, and diluted cDNA (100 ng). All primers were designed to span introns (Table **2**)  Primers for quantitative real-time RT-PCRTET1TET2TET3SVCT1SVCT2ARGHAP30TRIM63PTPN7SOCS3FAPGPRIN3TIMP3MAGEA4SERPINE4SLITRK2

Genes (13): FAP GPRIN3 MAGEA4 PTPN7 SLC23A1 SLC23A2 SLITRK2 SOCS3 TET1 TET2 TET3 TIMP3 TRIM63
Column: 13148_2015_Article_87.nxml--Unnamed_0

Paper: PMC4430922
